Paper: PMC9296003 (part 3 of 3)
Source: Rummagene, which extracts columns of genes from supplementary tables. Genes are given as human symbols even where the study used another organism, and not in the table's order.

Column: supp_gad.348982.121_Supplementary_Table_S1.xlsx-ChIP-seq_and_CUTnRUN_overlap-ENSEMBL
Caption: Supplemental Material
Genes (1580): AACS, AARS2, AATF, ABCA3, ABCB10, ABCC4, ABCG2, ABITRAM, ABRACL, ACACA, ACBD6, ACHE, ACOT7, ACTL6A, ACTN1, ACTN2, ACTR3B, ACVR2B, ADAMTSL4, ADAR, ADCK2, ADCY9, ADGRA3, ADGRL1, ADNP, ADNP2, ADO, ADORA2B, ADPRS, ADSS2, AEN, AFG3L2, AGBL3, AGL, AGO3, AGPAT2, AGPAT3, AGPAT5, AGTPBP1, AHCY, AHCYL1, AIF1L, AK4, AKAP1, AKAP7, AKR1A1, AKT2, AKT3, ALG8, ALKBH3, AMD1, AMPD2, ANAPC10, ANKIB1, ANKMY1, ANKRD11, ANKRD30BL, ANKRD37, ANKRD40, AOPEP, AP2S1, AP3D1, APBB1, APC, APEX1, APRT, ARFRP1, ARGLU1, ARHGAP10, ARHGAP22, ARHGAP33, ARHGDIA, ARHGEF1, ARHGEF10, ARHGEF17, ARHGEF19, ARID1A, ARID1B, ARID4A, ARID4B, ARRDC2, ARSG, ASAP1, ASAP2, ASB13, ASIC1, ASNS, ASPHD1, ASPNAT, ASPRV1, ASPSCR1, ASXL1, ATL2, ATOX1, ATP1A1, ATP1B3, ATP2A2, ATP5F1E, ATP5PB, ATP6V1H, ATPSCKMT, ATRAID, ATXN10, ATXN2, ATXN7L3B, AURKB, AVEN, AXIN1, AZIN1, B3GALT6, B3GAT3, B4GALNT4, B4GALT2, B4GALT3, B4GALT5, BACH1, BAG2, BAHCC1, BAIAP2L1, BANF1, BATF3, BAZ1B, BAZ2B, BBS5, BBS7, BCAP29, BCAR3, BCL2L11, BCL7B, BCL7C, BCLAF1, BCR, BDP1, BEND6, BHLHE40, BHLHE41, BID, BIRC5, BLMH, BLTP2, BLTP3A, BMAL2, BMI1, BMP1, BMP6, BMP8A, BMP8B, BNIP2, BOK, BOLA3, BOP1, BPHL, BPTF, BRD4, BRD9, BRWD1, BTAF1, BTBD1, BTF3, BTF3L4, BTNL9, BUB1B, BUD23, BYSL, C10orf95, C15orf61, C1orf122, C1orf198, C1orf53, C22orf39, C2CD2, C2CD4B, C2orf68, C4orf36, C4orf51, C5orf15, C5orf24, C6orf136, C6orf52, CABP1, CAD, CALM1, CAMK2G, CAMKK2, CAMTA1, CAND1, CAND2, CANX, CAPZB, CASD1, CASZ1, CATSPERD, CBX3, CBX8, CCDC102A, CCDC117, CCDC146, CCDC40, CCDC85B, CCDC86, CCDC88C, CCDC97, CCNA2, CCNB2, CCNJ, CCNO, CCSAP, CCT2, CCT7, CD151, CD320, CD55, CD63, CDC42EP1, CDC7, CDCA7, CDCA7L, CDH15, CDH22, CDHR3, CDK10, CDK2AP1, CDK5R1, CDK6, CDKL1, CDT1, CDYL2, CEBPD, CENPM, CENPP, CENPS, CENPV, CEP131, CEP135, CEP192, CEP350, CEP68, CERS1, CERS2, CERS6, CFD, CFDP1, CHAC1, CHAF1A, CHAF1B, CHD1, CHD7, CHD9, CHFR, CHN1, CHRAC1, CHRFAM7A, CHRNA5, CHST10, CHSY1, CHTF8, CIBAR2, CIRBP, CIRSR, CITED2, CKAP2, CKAP4, CKAP5, CLCC1, CLCN7, CLEC11A, CLK3, CLMB, CLN6, CLNS1A, CLPTM1L, CLSTN1, CLTC, CLTCL1, CLYBL, CMBL, CMIP, CMSS1, CMTM8, CMTR1, CNBP, CNOT4, CNOT8, COA4, COA6, COA7, COG1, COL23A1, COLGALT1, COMTD1, COQ2, CORO2A, COX18, COX20, COX5A, CPD, CPEB1, CPNE7, CPSF6, CPT1A, CRCP, CREB3L1, CREB3L4, CRKL, CS, CSE1L, CSNK1G2, CTBP2, CTF1, CTNNB1, CTPS1, CTSH, CTU1, CUEDC1, CUX1, CWH43, CXCL2, CZIB, DAXX, DBF4, DCAF1, DCAF12, DCAF4, DCTD, DCXR, DDAH1, DDI2, DDRGK1, DDX10, DDX18, DDX21, DDX31, DDX5, DDX54, DEGS1, DEK, DENND10, DENND3, DENND4B, DENND5A, DENND5B, DEUP1, DGCR2, DGCR6L, DGCR8, DGKZ, DGUOK, DHCR24, DHRS13, DHX30, DHX9, DIABLO, DIDO1, DIMT1, DIP2A, DLG5, DMTF1, DNAAF10, DNAAF19, DNAH14, DNAH5, DNAJC1, DNAJC6, DNM1, DNMT3A, DNPH1, DOCK7, DONSON, DOT1L, DPH5, DPY19L3, DPYSL2, DRC5, DRC8, DSCC1, DTD1, DUS2, DUS3L, DUSP1, DYNC1LI1, DYNC2I2, DYRK1A, EARS2, ECPAS, EDF1, EEA1, EEF1B2, EEF1D, EEF1E1, EFHB, EHD1, EI24, EIF2B4, EIF2B5, EIF3A, EIF3B, EIF3D, EIF3E, EIF4E, EIF4EBP1, EIF4ENIF1, EIF4G1, EIF4H, ELK4, ELOB, ELOVL1, EMC1, EMILIN2, EMX1, ENAH, ENO1, ENOPH1, ENOSF1, EP400, EPAS1, EPB41, EPC1, EPC2, EPHA10, EPHB4, EPM2A, ERBIN, ERH, ERICH1, ERMARD, ERO1A, ESD, ETFB, ETV4, EVI5L, EWSR1, EXOSC10, EXOSC2, EXOSC3, EXOSC4, EXOSC6, EZH2, FADS3, FAHD2B, FAM110D, FAM13A, FAM168B, FAM171B, FAM174C, FAM20B, FAM216A, FAM241A, FAM3C, FAM53A, FAM78A, FAM86B2, FANCE, FANCF, FAR1, FASN, FASTKD4, FBRSL1, FBXL13, FBXL4, FBXO30, FBXO4, FBXO45, FDX1, FEN1, FGF2, FGF9, FGFBP3, FGFR1, FGFR4, FHOD3, FIBCD1, FJX1, FLT4, FLVCR1, FMNL2, FNTA, FOXD1, FOXD2, FOXK1, FOXN4, FOXO3, FPGS, FUCA2, FUS, FUT4, G3BP2, G6PC3, GABBR2, GAL, GALNT2, GAR1, GARNL3, GARS1, GART, GATAD1, GATD1, GBX1, GBX2, GCFC2, GCSH, GDI2, GEMIN4, GEMIN7, GFM1, GGA2, GGA3, GHITM, GIGYF1, GJC1, GMDS, GMEB2, GNAO1, GNAZ, GNB1, GNB4, GNG5, GOLGA4, GOLGA8A, GOLIM4, GORASP2, GPBP1, GPC5, GPC6, GPR161, GPSM2, GRB10, GRIN2D, GRM8, GRSF1, GSPT1, GSR, GSTP1, GTF2B, GTF2H5, GTF2I, GTF2IRD2, GTPBP10, GTPBP4, GUF1, GYG1, H2AZ2, H2BC26, H3-3A, HACD3, HAS3, HDDC2, HEMK2, HERC1, HES1, HES2, HES4, HEXD, HEXIM1, HEY1, HGH1, HGSNAT, HHIPL2, HIC2, HIGD2A, HINT1, HIP1R, HIVEP1, HIVEP2, HK2, HLCS, HMGA1, HMGB1, HMGN1, HMGN2, HMGN4, HNRNPA3, HNRNPAB, HNRNPH3, HNRNPR, HNRNPU, HNRNPUL1, HOXD8, HP1BP3, HPGD, HPS5, HRK, HS6ST3, HSD11B2, HSF2BP, HSP90AB1, HSPA4L, HSPA9, HSPB1, HSPD1, HTR7, HYAL2, IARS1, ICE1, IDUA, IER2, IER5, IFFO2, IFT140, IFT80, IGF1R, IGF2BP1, IL12RB1, IL15RA, ILDR2, IMMP2L, IMP3, IMPA2, IMPDH1, ING5, INO80, INTS10, IPO7, IRF2BP2, IRX5, ISM2, ITFG2, ITPR3, ITPRIPL1, IZUMO4, JADE1, JADE2, JMJD7, JPT2, JTB, KANSL1, KARS1, KAT14, KCMF1, KCNC3, KCNC4, KCNH3, KCNIP3, KCNK15, KCNK5, KCNQ4, KCTD15, KCTD3, KDELR2, KDM1A, KDM2B, KDM3B, KEAP1, KIAA1958, KICS2, KIF13A, KIF14, KIF1B, KIF23, KIF26B, KIT, KLF11, KLF16, KLHL11, KLHL22, KLHL36, KLHL42, KMT2D, KMT5B, KPNA4, KPNB1, KRI1, KTI12, LAMC3, LAP3, LARP1B, LBHD1, LCORL, LDHA, LDLRAD3, LEF1, LEMD2, LEPR, LETM1, LHX1, LHX4, LHX5, LHX6, LIG3, LIMD1, LMBR1, LMNB1, LMO4, LONRF2, LORICRIN, LPIN2, LRFN1, LRP11, LRP12, LRRC26, LRRC37A, LRRC8B, LRRK1, LRRTM1, LSM3, LTV1, LUC7L, LUC7L3, LYPLA1, LYSMD2, LZTR1, MACF1, MACROD1, MANEAL, MAP3K4, MAP3K5, MAP4, MAP4K5, MAPK1, MAPK8, MAPRE1, MAPRE2, MARK1, MAST1, MAT2A, MATN1, MATR3, MBD3, MBTPS1, MCM3, MCMBP, MCRIP2, MCTP2, MCUR1, MDGA1, MECOM, MED15, MED8, MEF2D, MEIOB, MELTF, MET, METAP1D, METTL1, METTL23, METTL25B, METTL26, METTL2B, METTL8, MEX3D, MFSD12, MGA, MGAT1, MGST3, MICAL3, MICOS10, MIMS1, MINDY4, MIOS, MLLT10, MMAA, MMP15, MNT, MNX1, MOCOS, MPC1, MPHOSPH6, MPRIP, MPZL1, MRM1, MROH8, MRPL12, MRPL17, MRPL36, MRPL42, MRPL48, MRPS30, MRPS34, MRPS6, MRRF, MSH5, MSH6, MSI1, MSI2, MTCL1, MTCL2, MTDH, MTF1, MTG1, MTG2, MTHFD1L, MTHFD2, MTHFD2L, MTHFS, MTMR10, MTO1, MTR, MTUS1, MTX2, MXD3, MYCL, MYL12B, NAA15, NADK, NADSYN1, NAGLU, NALF1, NANOS1, NAPEPLD, NASP, NAV1, NBPF4, NBPF6, NBPF9, NCAN, NCAPH, NCBP2AS2, NCDN, NCR3LG1, NDC1, NDUFA7, NDUFAF6, NDUFB2, NDUFS6, NECAB1, NECAB2, NEIL2, NELFA, NELFCD, NFAM1, NFE2L3, NFIB, NFIC, NFKB1, NFYC, NHSL3, NIBAN2, NIFK, NKAIN1, NKD2, NLE1, NME1, NME2, NMI, NMNAT1, NMT2, NNT, NOL7, NOM1, NOMO1, NOPCHAP1, NOS1AP, NOTCH2, NOTCH2NLA, NOTUM, NPDC1, NPL, NPLOC4, NPM1, NPTX1, NR4A3, NR6A1, NRAS, NRCAM, NRF1, NRL, NSD1, NSMAF, NSUN2, NT5C, NT5C3A, NT5DC3, NTMT1, NTNG2, NTRK1, NUCB2, NUDC, NUDCD3, NUDT3, NUDT4, NUDT5, NUFIP2, NUMBL, NUP153, NUP160, NUP210, NUP50, NUP93, NUTF2, OAF, OAS3, ODC1, OGDH, OGFR, OLA1, OLFML2B, OR4Q3, OSBPL6, OSBPL9, OSMR, P4HB, PABPC1, PACSIN3, PAICS, PAIP1, PALB2, PALD1, PALS2, PAM, PAQR4, PAQR9, PARD3, PARP1, PARP12, PAXIP1, PAXX, PBX3, PCBD2, PCBP2, PDAP1, PDCD2, PDCD4, PDCD5, PDE4A, PDE7A, PDGFRA, PDIA4, PDIA5, PDK1, PDPK1, PDSS1, PDXDC1, PDXK, PEMT, PEX6, PFKFB3, PFKP, PFN1, PGM2, PHACTR4, PHAX, PHF10, PHF19, PHF2, PHF20, PHIP, PHRF1, PHYKPL, PI4KA, PI4KB, PIEZO1, PIGP, PIGW, PIGZ, PILRB, PIM3, PINX1, PISD, PITHD1, PITPNC1, PITPNM2, PKP4, PLBD2, PLCB2, PLCG1, PLD6, PLEKHA3, PLEKHG2, PLEKHG3, PLEKHG4, PLEKHO1, PLK3, PLPBP, PLXND1, PMCH, PMPCA, PMS2, PNMA1, PNMT, POC5, PODXL, POFUT1, POGK, POGLUT1, POGLUT3, POLE, POLE2, POLE4, POLG, POLH, POLR1B, POLR3B, POLR3D, POM121C, POMZP3, PON2, POP5, POTEG, POU2F1, POU3F1, POU6F1, PPA1, PPAN, PPARGC1B, PPIA, PPIAL4G, PPIF, PPIL1, PPM1B, PPM1H, PPP1CA, PPP1R14B, PPP1R14C, PPP1R1B, PPP2R5A, PPP2R5B, PPP3CC, PPP4R1, PPRC1, PRAG1, PRAM1, PRDM15, PRDM4, PRELID3A, PRELID3B, PREP, PREX1, PRKAG2, PRKCA, PRKD3, PRMT1, PRMT2IP, PRMT3, PRMT5, PRPF19, PRRC2A, PRRT4, PRSS21, PRTG, PRXL2B, PSEN2, PSKH1, PSMA1, PSMA4, PSMD14, PSMD3, PSMD7, PSME3, PSME4, PSMG2, PTBP1, PTCH1, PTER, PTGFRN, PTOV1, PTP4A3, PTPDC1, PTPN13, PTPN14, PTPN21, PTTG1, PUF60, PUM1, PUM2, PUS7, PWP1, PYCR1, PYCR3, QKI, QRFP, QSER1, QSOX2, QTGAL, QTRT1, RAB11FIP3, RAB11FIP5, RAB1A, RAB31, RAB33B, RAB3IL1, RAB4A, RABEPK, RABGEF1, RAD17, RAD21, RAD23B, RAD50, RAI14, RALBP1, RALGDS, RAN, RANGAP1, RAP1GAP, RASA2, RAVER2, RBFA, RBFOX2, RBM15, RBM28, RBM4, RCAN1, RCC1, RCC2, RCL1, RCOR2, RCOR3, RDX, REL, REPIN1, RERE, REV1, REV3L, RGS10, RHBDD1, RHBDF2, RHBDL3, RHOBTB1, RHOV, RHPN2, RIF1, RNASEH1, RNASEH2C, RNF121, RNF125, RNF138, RNF157, RNF166, RNF170, RNF2, RNF220, RNF44, RNF7, RNPS1, RP9, RPF1, RPIA, RPL10A, RPL14, RPL18A, RPL19, RPL21, RPL22, RPL35, RPL36, RPL5, RPLP0, RPN1, RPP25, RPP38, RPP40, RPS19, RPS2, RPS23, RPS5, RPS6KA5, RPS8, RPSA, RPUSD2, RRM2, RRP1, RRP8, RSBN1L, RTN4, RTN4R, RUFY1, RUVBL1, RWDD2B, RXYLT1, SAC3D1, SACK1G, SACK1H, SAE1, SAMD11, SAPCD2, SAV1, SBDS, SCAF8, SCARB2, SCARF2, SCMH1, SCYL3, SDC1, SDF2L1, SDHAF1, SDHAF2, SEC11A, SEC22C, SEC24B, SEC31A, SECISBP2, SEH1L, SEL1L3, SELENOS, SELENOV, SENP8, SEPHS1, SEPTIN5, SERF1A, SERF1B, SET, SETD2, SETD7, SETMAR, SETX, SF1, SF3A1, SFPQ, SFT2D3, SFXN4, SGMS1, SGTB, SH2D6, SH3PXD2B, SH3RF1, SHB, SHLD2, SHROOM1, SIAH1, SIK1, SIRAL1, SIX5, SKOR1, SLBP, SLC10A4, SLC16A1, SLC19A1, SLC19A2, SLC20A1, SLC25A1, SLC25A13, SLC25A25, SLC25A33, SLC25A37, SLC29A1, SLC29A2, SLC2A1, SLC2A13, SLC33A2, SLC35B2, SLC35D1, SLC35D4, SLC35E2B, SLC35F2, SLC39A1, SLC39A14, SLC39A6, SLC45A3, SLC66A3, SLC6A9, SLC71A1, SLC8A2, SLC9A2, SLC9B2, SLCO2B1, SLCO4A1, SLURP1, SLX9, SMAD2, SMARCA4, SMARCC1, SMARCD2, SMCHD1, SMIM11, SMIM15, SMIM19, SMYD2, SMYD5, SNRNP40, SNRNP48, SNRNP70, SNRPD1, SNX15, SNX32, SNX5, SNX9, SOBP, SP3, SPG21, SPG7, SPIRE1, SPOUT1, SPPL2A, SPRED1, SPRED2, SPRY2, SPRYD4, SPTBN1, SPTBN2, SPTY2D1, SRCIN1, SRD5A3, SREBF2, SREK1, SRF, SRM, SRP19, SRPK1, SRPK2, SRRM2, SRRM3, SRSF1, SRSF10, SRSF6, SS18, SS18L1, SSB, SSBP4, SSC4D, ST13, ST3GAL3, ST3GAL4, STAG1, STAT1, STAU2, STEAP3, STK10, STK39, STMN1, STOX1, STPG4, STT3B, STX7, SUB1, SUGP2, SUMO3, SURF6, SUV39H2, SYNGR2, SYNGR3, SYNJ2, SYNRG, SYPL2, SYT15, TAB2, TADA1, TADA2A, TAF15, TAF1B, TAF4B, TAF5L, TANC1, TANGO2, TANGO6, TAPT1, TARBP1, TARBP2, TARS1, TARS3, TBC1D14, TBC1D16, TBC1D24, TBC1D31, TBC1D4, TBC1D9B, TBL1XR1, TBL2, TBX1, TBX3, TBXAS1, TCF15, TCF3, TCFL5, TCIRG1, TCOF1, TDG, TDRD3, TEAD1, TEC, TENT4A, TENT4B, TEPSIN, TERF2, TFAP4, TGFBRAP1, THAP8, THEM6, THNSL1, THOC1, THRB, THUMPD2, TIMM13, TIMM17A, TJP1, TKFC, TLCD1, TLNRD1, TMCO1, TMEM109, TMEM117, TMEM123, TMEM147, TMEM158, TMEM168, TMEM181, TMEM185B, TMEM186, TMEM201, TMEM243, TMEM25, TMEM268, TMEM39B, TMEM51, TMEM59L, TMEM62, TMEM97, TMEM9B, TMSB10, TNFRSF21, TNPO1, TNRC6C, TOE1, TOMM40, TOMM5, TP53BP2, TP73, TPD52, TPM4, TPRN, TRAF2, TRAF3, TRAF5, TRAM2, TRAP1, TRAPPC10, TRIB1, TRIM14, TRIM24, TRIM27, TRIM28, TRIM33, TRIM52, TRIM65, TRIM7, TRIO, TRMT2A, TRNP1, TRNT1, TSEN2, TSKU, TSTD2, TTC39C, TUBB, TUBB4B, TXLNA, TXNDC5, TXNRD2, U2AF2, UBA2, UBALD1, UBAP2, UBE2D3, UBE2E2, UBE2E3, UBE2G2, UBE2I, UBE2L3, UBE2Q2, UBE2V2, UBE3C, UBIAD1, UBP1, UFD1, UFSP1, UIMC1, ULK3, ULK4, UNKL, UPF1, UQCR11, URB1, URI1, USF3, USP10, USP13, USP14, USP22, USP24, USP25, USP28, USP3, USP31, USP36, USP45, USP6NL, USP7, UTP18, UXS1, VARS1, VAV2, VEGFA, VGF, VGLL4, VILL, VKORC1L1, VMA22, VPS26B, VPS36, VPS37C, VPS9D1, VRK1, WAC, WDR37, WDR4, WDR74, WEE1, WIZ, WNT16, WNT3, WNT5B, WTAP, WWP2, XPO6, XPOT, XRN2, XYLB, YBEY, YBX1, YDJC, YEATS2, YIF1A, YTHDF2, YWHAG, YY1, ZBED4, ZBED8L, ZBTB14, ZBTB16, ZBTB18, ZBTB21, ZBTB24, ZBTB35, ZBTB5, ZBTB8A, ZC3H12C, ZC3H7A, ZC3HAV1L, ZCCHC2, ZCCHC24, ZCCHC7, ZDHHC8, ZFAND3, ZFHX3, ZFP36L2, ZFPM2, ZFYVE28, ZFYVE9, ZIC5, ZKSCAN2, ZMYM4, ZMYND11, ZNF143, ZNF195, ZNF202, ZNF219, ZNF236, ZNF239, ZNF274, ZNF276, ZNF280D, ZNF354B, ZNF395, ZNF460, ZNF496, ZNF507, ZNF558, ZNF592, ZNF593, ZNF595, ZNF598, ZNF618, ZNF639, ZNF644, ZNF678, ZNF718, ZNF74, ZNF746, ZNF75A, ZNF768, ZNF771, ZNF775, ZNF777, ZNF778, ZNF786, ZNF787, ZNF800, ZNRF1, ZNRF3, ZP3, ZSWIM5, ZSWIM8, ZZZ3

Column: supp_gad.348982.121_Supplementary_Table_S1.xlsx-ChIP-seq_and_CUTnRUN_overlap-SYMBOL
Caption: Supplemental Material
Genes (1581): AACS, AARS2, AATF, ABCA3, ABCB10, ABCC4, ABCG2, ABITRAM, ABRACL, ACACA, ACBD6, ACHE, ACOT7, ACTL6A, ACTN1, ACTN2, ACTR3B, ACVR2B, ADAMTSL4, ADAR, ADCK2, ADCY9, ADGRA3, ADGRL1, ADNP, ADNP2, ADO, ADORA2B, ADPRS, ADSS2, AEN, AFG3L2, AGBL3, AGL, AGO3, AGPAT2, AGPAT3, AGPAT5, AGTPBP1, AHCY, AHCYL1, AIF1L, AK4, AKAP1, AKAP7, AKR1A1, AKT2, AKT3, ALG8, ALKBH3, AMD1, AMPD2, ANAPC10, ANKIB1, ANKMY1, ANKRD11, ANKRD30BL, ANKRD37, ANKRD40, AOPEP, AP2S1, AP3D1, APBB1, APC, APEX1, APRT, ARFRP1, ARGLU1, ARHGAP10, ARHGAP22, ARHGAP33, ARHGDIA, ARHGEF1, ARHGEF10, ARHGEF17, ARHGEF19, ARID1A, ARID1B, ARID4A, ARID4B, ARRDC2, ARSG, ASAP1, ASAP2, ASB13, ASIC1, ASNS, ASPHD1, ASPNAT, ASPRV1, ASPSCR1, ASXL1, ATL2, ATOX1, ATP1A1, ATP1B3, ATP2A2, ATP5F1E, ATP5PB, ATP6V1H, ATPSCKMT, ATRAID, ATXN10, ATXN2, ATXN7L3B, AURKB, AVEN, AXIN1, AZIN1, B3GALT6, B3GAT3, B4GALNT4, B4GALT2, B4GALT3, B4GALT5, BACH1, BAG2, BAHCC1, BAIAP2L1, BANF1, BATF3, BAZ1B, BAZ2B, BBS5, BBS7, BCAP29, BCAR3, BCL2L11, BCL7B, BCL7C, BCLAF1, BCR, BDP1, BEND6, BHLHE40, BHLHE41, BID, BIRC5, BLMH, BLTP2, BLTP3A, BMAL2, BMI1, BMP1, BMP6, BMP8A, BMP8B, BNIP2, BOK, BOLA3, BOP1, BPHL, BPTF, BRD4, BRD9, BRWD1, BTAF1, BTBD1, BTF3, BTF3L4, BTNL9, BUB1B, BUD23, BYSL, C10orf95, C15orf61, C1orf122, C1orf198, C1orf53, C22orf39, C2CD2, C2CD4B, C2orf68, C4orf36, C4orf51, C5orf15, C5orf24, C6orf136, C6orf52, CABP1, CAD, CALM1, CAMK2G, CAMKK2, CAMTA1, CAND1, CAND2, CANX, CAPZB, CASD1, CASZ1, CATSPERD, CBX3, CBX8, CCDC102A, CCDC117, CCDC146, CCDC40, CCDC85B, CCDC86, CCDC88C, CCDC97, CCNA2, CCNB2, CCNJ, CCNO, CCSAP, CCT2, CCT7, CD151, CD320, CD55, CD63, CDC42EP1, CDC7, CDCA7, CDCA7L, CDH15, CDH22, CDHR3, CDK10, CDK2AP1, CDK5R1, CDK6, CDKL1, CDT1, CDYL2, CEBPD, CENPM, CENPP, CENPS, CENPV, CEP131, CEP135, CEP192, CEP350, CEP68, CERS1, CERS2, CERS6, CFD, CFDP1, CHAC1, CHAF1A, CHAF1B, CHD1, CHD7, CHD9, CHFR, CHN1, CHRAC1, CHRFAM7A, CHRNA5, CHST10, CHSY1, CHTF8, CIBAR2, CIRBP, CIRSR, CITED2, CKAP2, CKAP4, CKAP5, CLCC1, CLCN7, CLEC11A, CLK3, CLMB, CLN6, CLNS1A, CLPTM1L, CLSTN1, CLTC, CLTCL1, CLYBL, CMBL, CMIP, CMSS1, CMTM8, CMTR1, CNBP, CNOT4, CNOT8, COA4, COA6, COA7, COG1, COL23A1, COLGALT1, COMTD1, COQ2, CORO2A, COX18, COX20, COX5A, CPD, CPEB1, CPNE7, CPSF6, CPT1A, CRCP, CREB3L1, CREB3L4, CRKL, CS, CSE1L, CSNK1G2, CTBP2, CTF1, CTNNB1, CTPS1, CTSH, CTU1, CUEDC1, CUX1, CWH43, CXCL2, CZIB, DAXX, DBF4, DCAF1, DCAF12, DCAF4, DCTD, DCXR, DDAH1, DDI2, DDRGK1, DDX10, DDX18, DDX21, DDX31, DDX5, DDX54, DEGS1, DEK, DENND10, DENND3, DENND4B, DENND5A, DENND5B, DEUP1, DGCR2, DGCR6L, DGCR8, DGKZ, DGUOK, DHCR24, DHRS13, DHX30, DHX9, DIABLO, DIDO1, DIMT1, DIP2A, DLG5, DMTF1, DNAAF10, DNAAF19, DNAH14, DNAH5, DNAJC1, DNAJC6, DNM1, DNMT3A, DNPH1, DOCK7, DONSON, DOT1L, DPH5, DPY19L3, DPYSL2, DRC5, DRC8, DSCC1, DTD1, DUS2, DUS3L, DUSP1, DYNC1LI1, DYNC2I2, DYRK1A, EARS2, ECPAS, EDF1, EEA1, EEF1B2, EEF1D, EEF1E1, EFHB, EHD1, EI24, EIF2B4, EIF2B5, EIF3A, EIF3B, EIF3D, EIF3E, EIF4E, EIF4EBP1, EIF4ENIF1, EIF4G1, EIF4H, ELK4, ELOB, ELOVL1, EMC1, EMILIN2, EMX1, ENAH, ENO1, ENOPH1, ENOSF1, EP400, EPAS1, EPB41, EPC1, EPC2, EPHA10, EPHB4, EPM2A, ERBIN, ERH, ERICH1, ERMARD, ERO1A, ESD, ETFB, ETV4, EVI5L, EWSR1, EXOSC10, EXOSC2, EXOSC3, EXOSC4, EXOSC6, EZH2, FADS3, FAHD2B, FAM110D, FAM13A, FAM168B, FAM171B, FAM174C, FAM20B, FAM216A, FAM241A, FAM3C, FAM53A, FAM78A, FAM86B2, FANCE, FANCF, FAR1, FASN, FASTKD4, FBRSL1, FBXL13, FBXL4, FBXO30, FBXO4, FBXO45, FDX1, FEN1, FGF2, FGF9, FGFBP3, FGFR1, FGFR4, FHOD3, FIBCD1, FJX1, FLT4, FLVCR1, FMNL2, FNTA, FOXD1, FOXD2, FOXK1, FOXN4, FOXO3, FPGS, FUCA2, FUS, FUT4, G3BP2, G6PC3, GABBR2, GAL, GALNT2, GAR1, GARNL3, GARS1, GART, GATAD1, GATD1, GBX1, GBX2, GCFC2, GCSH, GDI2, GEMIN4, GEMIN7, GFM1, GGA2, GGA3, GHITM, GIGYF1, GJC1, GMDS, GMEB2, GNAO1, GNAZ, GNB1, GNB4, GNG5, GOLGA4, GOLGA8A, GOLIM4, GORASP2, GPBP1, GPC5, GPC6, GPR161, GPSM2, GRB10, GRIN2D, GRM8, GRSF1, GSPT1, GSR, GSTP1, GTF2B, GTF2H5, GTF2I, GTF2IRD2, GTPBP10, GTPBP4, GUF1, GYG1, H2AZ2, H2BC26, H3-3A, HACD3, HAS3, HDDC2, HEMK2, HERC1, HES1, HES2, HES4, HEXD, HEXIM1, HEY1, HGH1, HGSNAT, HHIPL2, HIC2, HIGD2A, HINT1, HIP1R, HIVEP1, HIVEP2, HK2, HLCS, HMGA1, HMGB1, HMGN1, HMGN2, HMGN4, HNRNPA3, HNRNPAB, HNRNPH3, HNRNPR, HNRNPU, HNRNPUL1, HOXD8, HP1BP3, HPGD, HPS5, HRK, HS6ST3, HSD11B2, HSF2BP, HSP90AB1, HSPA4L, HSPA9, HSPB1, HSPD1, HTR7, HYAL2, IARS1, ICE1, IDUA, IER2, IER5, IFFO2, IFT140, IFT80, IGF1R, IGF2BP1, IL12RB1, IL15RA, ILDR2, IMMP2L, IMP3, IMPA2, IMPDH1, ING5, INO80, INTS10, IPO7, IRF2BP2, IRX5, ISM2, ITFG2, ITPR3, ITPRIPL1, IZUMO4, JADE1, JADE2, JMJD7, JPT2, JTB, KANSL1, KARS1, KAT14, KCMF1, KCNC3, KCNC4, KCNH3, KCNIP3, KCNK15, KCNK5, KCNQ4, KCTD15, KCTD3, KDELR2, KDM1A, KDM2B, KDM3B, KEAP1, KIAA1958, KICS2, KIF13A, KIF14, KIF1B, KIF23, KIF26B, KIT, KLF11, KLF16, KLHL11, KLHL22, KLHL23, KLHL36, KLHL42, KMT2D, KMT5B, KPNA4, KPNB1, KRI1, KTI12, LAMC3, LAP3, LARP1B, LBHD1, LCORL, LDHA, LDLRAD3, LEF1, LEMD2, LEPR, LETM1, LHX1, LHX4, LHX5, LHX6, LIG3, LIMD1, LMBR1, LMNB1, LMO4, LONRF2, LORICRIN, LPIN2, LRFN1, LRP11, LRP12, LRRC26, LRRC37A, LRRC8B, LRRK1, LRRTM1, LSM3, LTV1, LUC7L, LUC7L3, LYPLA1, LYSMD2, LZTR1, MACF1, MACROD1, MANEAL, MAP3K4, MAP3K5, MAP4, MAP4K5, MAPK1, MAPK8, MAPRE1, MAPRE2, MARK1, MAST1, MAT2A, MATN1, MATR3, MBD3, MBTPS1, MCM3, MCMBP, MCRIP2, MCTP2, MCUR1, MDGA1, MECOM, MED15, MED8, MEF2D, MEIOB, MELTF, MET, METAP1D, METTL1, METTL23, METTL25B, METTL26, METTL2B, METTL8, MEX3D, MFSD12, MGA, MGAT1, MGST3, MICAL3, MICOS10, MIMS1, MINDY4, MIOS, MLLT10, MMAA, MMP15, MNT, MNX1, MOCOS, MPC1, MPHOSPH6, MPRIP, MPZL1, MRM1, MROH8, MRPL12, MRPL17, MRPL36, MRPL42, MRPL48, MRPS30, MRPS34, MRPS6, MRRF, MSH5, MSH6, MSI1, MSI2, MTCL1, MTCL2, MTDH, MTF1, MTG1, MTG2, MTHFD1L, MTHFD2, MTHFD2L, MTHFS, MTMR10, MTO1, MTR, MTUS1, MTX2, MXD3, MYCL, MYL12B, NAA15, NADK, NADSYN1, NAGLU, NALF1, NANOS1, NAPEPLD, NASP, NAV1, NBPF4, NBPF6, NBPF9, NCAN, NCAPH, NCBP2AS2, NCDN, NCR3LG1, NDC1, NDUFA7, NDUFAF6, NDUFB2, NDUFS6, NECAB1, NECAB2, NEIL2, NELFA, NELFCD, NFAM1, NFE2L3, NFIB, NFIC, NFKB1, NFYC, NHSL3, NIBAN2, NIFK, NKAIN1, NKD2, NLE1, NME1, NME2, NMI, NMNAT1, NMT2, NNT, NOL7, NOM1, NOMO1, NOPCHAP1, NOS1AP, NOTCH2, NOTCH2NLA, NOTUM, NPDC1, NPL, NPLOC4, NPM1, NPTX1, NR4A3, NR6A1, NRAS, NRCAM, NRF1, NRL, NSD1, NSMAF, NSUN2, NT5C, NT5C3A, NT5DC3, NTMT1, NTNG2, NTRK1, NUCB2, NUDC, NUDCD3, NUDT3, NUDT4, NUDT5, NUFIP2, NUMBL, NUP153, NUP160, NUP210, NUP50, NUP93, NUTF2, OAF, OAS3, ODC1, OGDH, OGFR, OLA1, OLFML2B, OR4Q3, OSBPL6, OSBPL9, OSMR, P4HB, PABPC1, PACSIN3, PAICS, PAIP1, PALB2, PALD1, PAM, PAQR4, PAQR9, PARD3, PARP1, PARP12, PAXIP1, PAXX, PBX3, PCBD2, PCBP2, PDAP1, PDCD2, PDCD4, PDCD5, PDE4A, PDE7A, PDGFRA, PDIA4, PDIA5, PDK1, PDPK1, PDSS1, PDXDC1, PDXK, PEMT, PEX6, PFKFB3, PFKP, PFN1, PGM2, PHACTR4, PHAX, PHF10, PHF19, PHF2, PHF20, PHIP, PHRF1, PHYKPL, PI4KA, PI4KB, PIEZO1, PIGP, PIGW, PIGZ, PILRB, PIM3, PINX1, PISD, PITHD1, PITPNC1, PITPNM2, PKP4, PLBD2, PLCB2, PLCG1, PLD6, PLEKHA3, PLEKHG2, PLEKHG3, PLEKHG4, PLEKHO1, PLK3, PLPBP, PLXND1, PMCH, PMPCA, PMS2, PNMA1, PNMT, POC5, PODXL, POFUT1, POGK, POGLUT1, POGLUT3, POLE, POLE2, POLE4, POLG, POLH, POLR1B, POLR3B, POLR3D, POM121C, POMZP3, PON2, POP5, POTEG, POU2F1, POU3F1, POU6F1, PPA1, PPAN, PPARGC1B, PPIA, PPIAL4G, PPIF, PPIL1, PPM1B, PPM1H, PPP1CA, PPP1R14B, PPP1R14C, PPP1R1B, PPP2R5A, PPP2R5B, PPP3CC, PPP4R1, PPRC1, PRAG1, PRAM1, PRDM15, PRDM4, PRELID3A, PRELID3B, PREP, PREX1, PRKAG2, PRKCA, PRKD3, PRMT1, PRMT2IP, PRMT3, PRMT5, PRPF19, PRRC2A, PRRC2B, PRRT4, PRSS21, PRTG, PRXL2B, PSEN2, PSKH1, PSMA1, PSMA4, PSMD14, PSMD3, PSMD7, PSME3, PSME4, PSMG2, PTBP1, PTCH1, PTER, PTGFRN, PTOV1, PTP4A3, PTPDC1, PTPN13, PTPN14, PTPN21, PTTG1, PUF60, PUM1, PUM2, PUS7, PWP1, PYCR1, PYCR3, QKI, QRFP, QSER1, QSOX2, QTGAL, QTRT1, RAB11FIP3, RAB11FIP5, RAB1A, RAB31, RAB33B, RAB3IL1, RAB4A, RABEPK, RABGEF1, RAD17, RAD21, RAD23B, RAD50, RAI14, RALBP1, RALGDS, RAN, RANGAP1, RAP1GAP, RASA2, RAVER2, RBFA, RBFOX2, RBM15, RBM28, RBM4, RCAN1, RCC1, RCC2, RCL1, RCOR2, RCOR3, RDX, REL, REPIN1, RERE, REV1, REV3L, RGS10, RHBDD1, RHBDF2, RHBDL3, RHOBTB1, RHOV, RHPN2, RIF1, RNASEH1, RNASEH2C, RNF121, RNF125, RNF138, RNF157, RNF166, RNF170, RNF2, RNF220, RNF44, RNF7, RNPS1, RP9, RPF1, RPIA, RPL10A, RPL14, RPL18A, RPL19, RPL21, RPL22, RPL35, RPL36, RPL5, RPLP0, RPN1, RPP25, RPP38, RPP40, RPS19, RPS2, RPS23, RPS5, RPS6KA5, RPS8, RPSA, RPUSD2, RRM2, RRP1, RRP8, RSBN1L, RTN4, RTN4R, RUFY1, RUVBL1, RWDD2B, RXYLT1, SAC3D1, SACK1G, SACK1H, SAE1, SAMD11, SAPCD2, SAV1, SBDS, SCAF8, SCARB2, SCARF2, SCMH1, SCYL3, SDC1, SDF2L1, SDHAF1, SDHAF2, SEC11A, SEC22C, SEC24B, SEC31A, SECISBP2, SEH1L, SEL1L3, SELENOS, SELENOV, SENP8, SEPHS1, SEPTIN5, SERF1A, SERF1B, SET, SETD2, SETD7, SETMAR, SETX, SF1, SF3A1, SFPQ, SFT2D3, SFXN4, SGMS1, SGTB, SH2D6, SH3PXD2B, SH3RF1, SHB, SHLD2, SHROOM1, SIAH1, SIK1, SIRAL1, SIX5, SKOR1, SLBP, SLC10A4, SLC16A1, SLC19A1, SLC19A2, SLC20A1, SLC25A1, SLC25A13, SLC25A25, SLC25A33, SLC25A37, SLC29A1, SLC29A2, SLC2A1, SLC2A13, SLC33A2, SLC35B2, SLC35D1, SLC35D4, SLC35E2B, SLC35F2, SLC39A1, SLC39A14, SLC39A6, SLC45A3, SLC66A3, SLC6A9, SLC71A1, SLC8A2, SLC9A2, SLC9B2, SLCO2B1, SLCO4A1, SLURP1, SLX9, SMAD2, SMARCA4, SMARCC1, SMARCD2, SMCHD1, SMIM11, SMIM15, SMIM19, SMYD2, SMYD5, SNRNP40, SNRNP48, SNRNP70, SNRPD1, SNX15, SNX32, SNX5, SNX9, SOBP, SP3, SPG21, SPG7, SPIRE1, SPOUT1, SPPL2A, SPRED1, SPRED2, SPRY2, SPRYD4, SPTBN1, SPTBN2, SPTY2D1, SRCIN1, SRD5A3, SREBF2, SREK1, SRF, SRM, SRP19, SRPK1, SRPK2, SRRM2, SRRM3, SRSF1, SRSF10, SRSF6, SS18, SS18L1, SSB, SSBP4, SSC4D, ST13, ST3GAL3, ST3GAL4, STAG1, STAT1, STAU2, STEAP3, STK10, STK39, STMN1, STOX1, STPG4, STT3B, STX7, SUB1, SUGP2, SUMO3, SURF6, SUV39H2, SYNGR2, SYNGR3, SYNJ2, SYNRG, SYPL2, SYT15, TAB2, TADA1, TADA2A, TAF15, TAF1B, TAF4B, TAF5L, TANC1, TANGO2, TANGO6, TAPT1, TARBP1, TARBP2, TARS1, TARS3, TBC1D14, TBC1D16, TBC1D24, TBC1D31, TBC1D4, TBC1D9B, TBL1XR1, TBL2, TBX1, TBX3, TBXAS1, TCF15, TCF3, TCFL5, TCIRG1, TCOF1, TDG, TDRD3, TEAD1, TEC, TENT4A, TENT4B, TEPSIN, TERF2, TFAP4, TGFBRAP1, THAP8, THEM6, THNSL1, THOC1, THRB, THUMPD2, TIMM13, TIMM17A, TJP1, TKFC, TLCD1, TLNRD1, TMCO1, TMEM109, TMEM117, TMEM123, TMEM147, TMEM158, TMEM168, TMEM181, TMEM185B, TMEM186, TMEM201, TMEM243, TMEM25, TMEM268, TMEM39B, TMEM51, TMEM59L, TMEM62, TMEM97, TMEM9B, TMSB10, TNFRSF21, TNPO1, TNRC6C, TOE1, TOMM40, TOMM5, TP53BP2, TP73, TPD52, TPM4, TPRN, TRAF2, TRAF3, TRAF5, TRAM2, TRAP1, TRAPPC10, TRIB1, TRIM14, TRIM24, TRIM27, TRIM28, TRIM33, TRIM52, TRIM65, TRIM7, TRIO, TRMT2A, TRNP1, TRNT1, TSEN2, TSKU, TSTD2, TTC39C, TUBB, TUBB4B, TXLNA, TXNDC5, TXNRD2, U2AF2, UBA2, UBALD1, UBAP2, UBE2D3, UBE2E2, UBE2E3, UBE2G2, UBE2I, UBE2L3, UBE2Q2, UBE2V2, UBE3C, UBIAD1, UBP1, UFD1, UFSP1, UIMC1, ULK3, ULK4, UNKL, UPF1, UQCR11, URB1, URI1, USF3, USP10, USP13, USP14, USP22, USP24, USP25, USP28, USP3, USP31, USP36, USP45, USP6NL, USP7, UTP18, UXS1, VARS1, VAV2, VEGFA, VGF, VGLL4, VILL, VKORC1L1, VMA22, VPS26B, VPS36, VPS37C, VPS9D1, VRK1, WAC, WDR37, WDR4, WDR74, WEE1, WIZ, WNT16, WNT3, WNT5B, WTAP, WWP2, XPO6, XPOT, XRN2, XYLB, YBEY, YBX1, YDJC, YEATS2, YIF1A, YTHDF2, YWHAG, YY1, ZBED4, ZBED8L, ZBTB14, ZBTB16, ZBTB18, ZBTB21, ZBTB24, ZBTB35, ZBTB5, ZBTB8A, ZC3H12C, ZC3H7A, ZC3HAV1L, ZCCHC2, ZCCHC24, ZCCHC7, ZDHHC8, ZFAND3, ZFHX3, ZFP36L2, ZFPM2, ZFYVE28, ZFYVE9, ZIC5, ZKSCAN2, ZMYM4, ZMYND11, ZNF143, ZNF195, ZNF202, ZNF219, ZNF236, ZNF239, ZNF274, ZNF276, ZNF280D, ZNF354B, ZNF395, ZNF460, ZNF496, ZNF507, ZNF558, ZNF592, ZNF593, ZNF595, ZNF598, ZNF618, ZNF639, ZNF644, ZNF678, ZNF718, ZNF74, ZNF746, ZNF75A, ZNF768, ZNF771, ZNF775, ZNF777, ZNF778, ZNF786, ZNF787, ZNF800, ZNRF1, ZNRF3, ZP3, ZSWIM5, ZSWIM8, ZZZ3
